Paper: PMC5549907
Source: Rummagene, which extracts columns of genes from supplementary tables. Genes are given as human symbols even where the study used another organism, and not in the table's order.

Column: pone.0182866.s003.xlsx-Up-regulated_unknown_IRGs-Table_S3_Up-regulated_unknown_IRGs_in_wild-type_PaKiT03_cells_after_IFN-α3_treatment
Caption: 105 down-regulated genes, 54 were known IRGs and the other 51 were unknown IRGs (**S3 Table**)  List of unknown IRGs induced by IFN-α3 in wild-type PaKiT03 cells.(XLSX)  Click here for additional data file
Genes (109): ADORA2A, AFAP1L2, APAF1, ARHGAP20, B3GNT9, BHLHE41, BPI, CARD19, CBLN3, CCDC121, CCNQ, CDH1, CDHR2, CDHR5, CHCHD7, COL28A1, COQ8B, CYB561A3, CYP2C19, DCLK3, DGKI, ECPAS, EFR3A, EIF4E1B, ENTPD4, FIBIN, FOXS1, GLI2, GLI4, GPBAR1, GPIHBP1, HAVCR1, IFI27L2, IL12A, IL17RC, INPP5K, IQUB, JAZF1, KANK4, KHNYN, KSR1, LCAT, LRP10, LRRC66, LYPD6B, MPZ, MST1R, NFAM1, NOSIP, PARP16, PCDHGA1, PCSK7, PITX2, PLAG1, PLEKHA7, PLEKHM3, PLSCR3, PLXNA3, PPP4R4, PRICKLE4, PRKCD, PRRG2, PWWP2A, RAB19, RAB39A, RASSF5, RBM20, RBM38, RFFL, RGMB, RNASEL, SELENOK, SIRT1, SIX1, SLC13A3, SLC22A31, SLC24A1, SLC25A30, SLFN14, SMAGP, SMAP2, SNRK, SPATA13, SPATC1, SPTBN5, STARD8, STYX, SYTL3, TAF4B, TBPL1, TCAF2, TCEANC2, TEX264, TM2D2, TMEM50A, TMPRSS2, TOX3, TPMT, TRRAP, TTC31, UBE2J1, USF1, VRK3, ZBTB42, ZCWPW2, ZFP36L1, ZFP41, ZNF367, ZNHIT6

Column: pone.0182866.s003.xlsx-Down-regulated_unknown_IRGs-Table_S2_Down-regulated_unknown_IRGs_in_wild-type_PaKiT03_cells_after_IFN-α3_treatment
Genes (39): AHDC1, ANKS4B, ATOH8, CBX2, CHRM4, CHST3, DNAJB5, EFNA3, FAM131B, FHIP1A, FOXG1, FOXO6, GADL1, HNF4A, INHBB, INSYN2A, KCNA4, KIF26A, LRRC32, MEX3A, MOB3B, NOG, PAK5, PALM3, PGBD5, PRKAR2B, RTL1, RXFP3, S1PR2, SERTAD4, SLC34A2, SS18L1, SYBU, TMEM200A, VEPH1, WNT2B, ZBTB7B, ZNF697, ZSCAN2

Column: pone.0182866.s002.xlsx-Up-regulated_genes_WT-PaKiT03-Table_S2_All_the_up-regulated_genes_in_wild-type_PaKiT03_cells_after_IFN-α3_treatment
Caption: on significant difference criterion with Log2FC >1 and p-value ≤ 0.05 (Table 1 and **S2 Table**)  List of differentially expressed genes induced by IFN-α3 in wild-type PaKiT03 cells.(XLSX)  Click here for additional data file
Genes (521): AAK1, ABCD1, ABL2, ABTB2, ACKR4, ACSL1, ACSL5, ADA, ADAR, ADM, ADORA2A, ADRB2, AEN, AFAP1L2, ALPK3, ANGPTL6, ANKFY1, ANKRD2, ANKRD35, APAF1, APOBEC3G, APOBEC3H, APOL6, ARHGAP20, ARHGEF3, ARID5A, ARRDC4, ASAP3, ASB13, ASPHD2, ATF3, ATOSA, ATOX1, ATXN3, ATXN7, AVPI1, AZI2, B2M, B3GNT9, BAK1, BATF2, BATF3, BAZ2A, BHLHE41, BLVRB, BMAL1, BPI, BST2, BTC, C1QB, C1R, C1RL, C1S, C2, CALCOCO2, CARD19, CASP10, CASP8, CAST, CBLN3, CBR3, CCDC121, CCDC69, CCDC71L, CCL2, CCL5, CCL8, CCNQ, CD274, CD40, CD47, CD74, CDH1, CDHR2, CDHR5, CDKN1A, CFLAR, CHCHD7, CIITA, CLDN23, CLIC1, CMPK2, CMTR1, CNDP2, CNP, COL28A1, COMP, COQ8A, COQ8B, CPEB3, CPNE8, CRACR2B, CREBRF, CREM, CSF1, CSRNP1, CTRL, CTSO, CTSS, CXCL10, CXCL11, CXCL9, CYB561A3, CYP27A1, CYP2C19, DAPP1, DAXX, DBF4B, DCLK3, DDX24, DDX60, DENND2B, DENND2D, DGAT2, DGKG, DGKI, DHX58, DLL1, DNAJA1, DNAJC13, DRAM1, DTX3L, DUSP10, DUSP5, DUSP6, DYRK3, E2F2, ECPAS, EFR3A, EHD4, EIF2AK2, EIF4E1B, ELF1, ENDOD1, ENPP4, ENTPD4, EPHB3, EPSTI1, ERAP1, ERAP2, ETV6, ETV7, EXOC3L4, F11R, F2RL2, FARP2, FAS, FBXW11, FGL2, FIBIN, FLT3LG, FOXS1, FZD5, GAB1, GALM, GATA3, GBP1, GBP5, GBP6, GBP7, GCH1, GGCT, GIMAP2, GIMAP4, GLI2, GLI4, GM2A, GMPR, GPBAR1, GPCPD1, GPIHBP1, GPR83, GRAMD2B, GRINA, GRIPAP1, GSAP, GSDMD, GTF2B, HAVCR1, HAVCR2, HBEGF, HELZ2, HERC5, HERC6, HILPDA, HLA-DMA, HLA-DQA2, HLA-DRA, HLA-DRB1, ICAM1, IDH1, IDO1, IFI27, IFI27L2, IFI35, IFI6, IFIH1, IFIT1, IFIT2, IFIT3, IFIT5, IFITM3, IFNAR2, IGFBP3, IKBKE, IL12A, IL12RB1, IL15, IL15RA, IL17RC, IL23A, IL4I1, IL6, INKA1, INPP5K, IQUB, IRF1, IRF2, IRF2BPL, IRF4, IRF5, IRF7, IRF8, IRF9, ISG15, ISG20, ITPKA, ITPRIP, ITSN1, JADE2, JAK2, JAZF1, KANK4, KDM3A, KHNYN, KLF1, KLHL21, KSR1, KYAT3, LAP3, LCAT, LGALS3BP, LGALS8, LGALS9, LGMN, LHFPL2, LMO2, LRP10, LRRC66, LY6E, LY6H, LYPD6B, LYSMD2, MAFF, MAMLD1, MAP3K1, MAP3K6, MAP3K8, MAPKAPK2, MARCHF5, MAX, MCL1, MECOM, MFSD12, MIER1, MLKL, MMP25, MOB3C, MOCOS, MORC3, MPZ, MR1, MSRB1, MST1R, MSX1, MX1, MX2, MXD1, MYC, MYCBP2, MYD88, N4BP1, NAMPT, NDRG1, NEURL3, NFAM1, NFIX, NHSL1, NLRC5, NMI, NOD1, NOSIP, NR3C1, NSD3, NT5C3A, NUB1, OAS1, OAS2, OAS3, OASL, OGFR, OTUD4, PALM2AKAP2, PANX1, PARP10, PARP11, PARP12, PARP14, PARP15, PARP16, PARP8, PARP9, PAX8, PCDHGA1, PCGF5, PCNX1, PCSK7, PDCD1LG2, PDE2A, PDE7A, PDGFRA, PGM2L1, PHACTR4, PIGR, PIK3AP1, PITX2, PLAG1, PLEKHA4, PLEKHA7, PLEKHM3, PLSCR1, PLSCR3, PLXNA3, PMAIP1, PML, PNKD, PNP, PNPT1, PPFIBP1, PPM1K, PPP4R4, PRAG1, PRDM1, PRICKLE4, PRKCD, PRNP, PRRG2, PSMB10, PSMB8, PSMB9, PSME2, PTGIR, PWWP2A, PXK, RAB19, RAB27A, RAB39A, RAB8B, RABGAP1L, RARS1, RASGEF1A, RASSF5, RBCK1, RBM20, RBM38, RBM43, REC8, RFFL, RFX5, RGMB, RHOF, RICTOR, RIGI, RIPK1, RIPK2, RNASEL, RNF114, RNF19B, RNF213, RNF24, RSAD2, RTP4, RUNX3, SAMD9, SAMD9L, SAMHD1, SAP30, SAT1, SCN9A, SCNN1B, SCNN1G, SECTM1, SELENOK, SERPING1, SERTAD1, SFMBT1, SHISA5, SIRT1, SIX1, SLC13A3, SLC15A3, SLC22A31, SLC24A1, SLC25A28, SLC25A30, SLC2A12, SLC2A3, SLC31A2, SLC43A2, SLC5A12, SLC7A11, SLCO5A1, SLFN11, SLFN14, SMAGP, SMAP2, SMARCA5, SNAI2, SNRK, SOCS1, SOX9, SP100, SP110, SP140L, SPATA13, SPATC1, SPTBN5, SPTLC2, SQOR, STARD8, STAT1, STAT2, STAT3, STX11, STYX, SYNE2, SYNE3, SYNPO, SYTL3, TAF4B, TAP1, TAP2, TAPBP, TAPBPL, TBPL1, TBX1, TCAF2, TCEANC2, TCIRG1, TDRD7, TENT5A, TEX264, TGM2, THBD, TICAM2, TLR2, TLR3, TM2D2, TMCC3, TMEM140, TMEM171, TMEM50A, TMPRSS2, TNFRSF11A, TNFRSF1B, TNFSF10, TNFSF13B, TNFSF15, TOR1AIP1, TOR1B, TOR3A, TOX3, TPMT, TRAF5, TRAFD1, TRANK1, TREX1, TRIM14, TRIM21, TRIM22, TRIM25, TRIM26, TRIM38, TRIM5, TRIM56, TRIM69, TRRAP, TSPAN2, TTC31, TTC39B, TUT7, UBA7, UBD, UBE2J1, UBE2L6, UGCG, USF1, USP15, USP18, USP25, USP42, USP43, VCAM1, VCPIP1, VRK3, WARS1, WDR25, XAF1, ZBP1, ZBTB42, ZC3HAV1, ZCCHC2, ZCCHC24, ZCWPW2, ZER1, ZFP36L1, ZFP41, ZNF367, ZNF710, ZNFX1, ZNHIT6

Column: pone.0182866.s002.xlsx-Down-regulated_genes_WT-PaKiT03-Table_S2_All_the_down-regulated_genes_in_wild_type_PaKiT03_cells_after_IFN-α3_treatment
Genes (90): AHDC1, ANKS4B, ARID3A, ATOH8, BMP2, BOK, BORCS6, CBX2, CHRM4, CHST3, CXXC5, DDIT4L, DNAJB5, DUSP8, EFNA3, EFNA4, EFNB2, FAM110B, FAM131B, FHIP1A, FOXG1, FOXO6, FZD2, GADL1, GASK1B, GDPD1, GPR39, HNF4A, HOXC8, IL11, INHBB, INSYN2A, KCNA4, KCNN4, KIF26A, KIFC3, KLHL24, L3MBTL3, LFNG, LRRC32, LYPD1, MAML3, METRNL, MEX3A, MEX3B, MKX, MN1, MOB3B, MPPED2, MXRA8, MYCL, NOG, NRG1, PAK5, PALM3, PDGFB, PGBD5, PHETA1, PLEKHH3, PPARGC1B, PPP1R3C, PRKAR2B, PSPH, RHOBTB1, RIPOR2, RTL1, RXFP3, S1PR2, SERTAD4, SLC22A23, SLC34A2, SNN, SS18L1, ST3GAL5, SYBU, TENT5B, TIAM2, TMEM119, TMEM200A, TMEM52B, TRAF4, VEPH1, WNT2B, WNT5A, WNT7B, ZBTB7B, ZNF395, ZNF608, ZNF697, ZSCAN2
